Paper: PMC5588907
Source: Rummagene, which extracts columns of genes from supplementary tables. Genes are given as human symbols even where the study used another organism, and not in the table's order.

Column: v1.xml-Table_1-Feature
Genes (5): APC, BRAF, KRAS, NRAS, TP53
